Gene lists read by software from the paper's tables and supplementary files (Rummagene). Names were converted to human gene symbols, whatever the organism studied; row order is not kept.

Genes (1171): A2M AAK1 ABHD18 ABHD2 ABHD3 ABRACL ABTB3 ACAA2 ACSL3 ACTB ACTG1 ACTN4 ACTR2 ACYP2 ADAM19 ADAMTS17 ADCY7 ADCY9 ADD3 ADGRG1 AFF1 AFF4 AGAP1 AGFG1 AGO4 AGPAT4 AGTPBP1 AHI1 AHNAK AHR AIP AKAP13 AKIRIN2 AKNA AKT3 ALOX5AP ANK3 ANKRD12 ANKRD28 ANKUB1 ANP32B ANXA1 ANXA2 ANXA5 AP1S2 AP2A2 APBA2 APMAP APOBEC3C APOBEC3G APRT ARF1 ARF5 ARHGAP25 ARHGAP5 ARHGDIA ARHGDIB ARHGEF18 ARHGEF3 ARL4C ARL5B ARL6IP1 ARL6IP5 ARL6IP6 ARPC1B ARPC2 ARPC3 ARPC5 ARRDC3 ASB3 ASF1A ASL ASXL1 ASXL2 ATF7IP2 ATG10 ATG16L1 ATM ATP10A ATP1A1 ATP1B3 ATP2B1 ATP2B4 ATP5F1C ATP5F1D ATP5F1E ATP5MC2 ATP5MC3 ATP5MG ATP5MK ATP5PF ATP6V0C ATP6V0E1 ATP6V1F ATP8A1 ATP8B1 ATP8B4 ATP9B ATR ATXN1 ATXN7L1 AUH AUTS2 AVEN AXIN1 B2M B4GALT4 B4GALT5 BACC1 BATF BAZ2B BCAS3 BCR BHLHE40 BICDL1 BIN2 BIRC3 BLOC1S1 BLTP3A BNC2 BNIP3L BRAF BRD1 BRD7 BRK1 BRMS1L BST2 BTF3 BTG3 BTN3A1 C12orf75 C18orf32 C1orf21 CALM1 CALM2 CALR CAMK4 CAMKMT CAP1 CAPNS1 CAPZA2 CARD11 CARD8 CASS4 CAST CBR4 CCDC167 CCDC7 CCDC88C CCL3 CCL4 CCL4L2 CCL5 CCND2 CCND3 CCNI CCT3 CCT5 CD226 CD247 CD300A CD3D CD3E CD3G CD44 CD47 CD52 CD55 CD58 CD63 CD74 CD81 CD83 CD8A CD8B CD99 CDC14A CDC42SE1 CDK13 CDK5RAP1 CDK6 CEACAM21 CEBPD CELF2 CEMIP2 CENATAC CENPK CEP78 CERT1 CFL1 CFLAR CGAS CHCHD2 CHD7 CHMP2A CHORDC1 CIAO2B CIB1 CKAP2 CKLF CLASP1 CLEC2B CLEC2D CLIC1 CLIC3 CLNK CMC1 CMC2 CMTM3 CNOT2 COG5 COMMD10 COMMD6 COMMD7 COPB1 COPE CORO1A COTL1 COX4I1 COX5A COX5B COX6A1 COX6B1 COX6C COX7A2 COX7B COX8A COXFA4 CRADD CRAMP1 CREB1 CRIP1 CROCC CRTAM CSGALNACT1 CSNK1A1 CSNK1D CSNK2B CSTB CTBP2 CTDP1 CTSC CTSS CTSW CUX1 CX3CR1 CXCR6 CYBA CYLD CYP51A1 CYREN CYRIA CYTH1 CYTH3 CYTIP DAPK2 DBI DCTN3 DDIT4 DDX3X DDX3Y DDX46 DECR1 DENND1A DENND1B DENND2D DENND4C DENND6A DGKA DGKD DGLUCY DHRS3 DIDO1 DIP2A DISC1 DNAAF9 DNAJA1 DNAJB1 DNAJB9 DNAJC5 DOK2 DPP7 DRAP1 DTHD1 DUSP1 DUSP16 DUSP4 DUSP5 DUT DYNLL1 DZIP3 ECH1 EDARADD EED EEF1A1 EEIG2 EHMT1 EIF1AX EIF1AY EIF2D EIF3K EIF4A1 EIF4A2 EIF4E EIF5A ELL2 ELOB ELOVL6 ELP3 EML4 EMP3 ENO1 ENTPD1 ENY2 EPB41 EPG5 EPS15 EPS15L1 ERAP2 ERCC1 ERGIC1 ESR2 ETS1 ETV6 EVA1C EVI2B EVL EXOC4 EXT1 EZR FABP5 FAM107B FAM169A FAM222B FASLG FBXO11 FCMR FCRL3 FER FGD3 FGFBP2 FGFR1 FILIP1L FKBP11 FKBP1A FKBP5 FKBP8 FNDC3B FOS FOSL2 FOXO3 FOXP1 FTH1 FTL FUT8 FXYD5 FYB1 G3BP2 GAB3 GABARAP GABARAPL1 GAK GALNT1 GALNT10 GAPDH GATA3 GATAD2A GBP5 GFOD1 GFPT1 GGA2 GIGYF2 GIMAP1 GIMAP4 GIMAP5 GIMAP7 GK5 GLCCI1 GLUD1 GNAI2 GNAS GNG5 GNLY GNPTAB GOLGA7 GOLGA8A GOLGA8B GOLIM4 GP6 GPATCH8 GPBP1 GPR137B GPR174 GPR183 GPRIN3 GPX4 GRAMD2B GSAP GSE1 GSTK1 GTPBP10 GUK1 GYG1 GZMA GZMB GZMH GZMK H1-10 H1-2 H1-3 H1-4 H2AC20 H2AC6 H2AZ1 H2BC5 H3-3A H3-3B H3C4 H4C3 HCST HDAC4 HELB HERC4 HERPUD2 HIBCH HIGD2A HINT1 HIP1 HIPK2 HIVEP1 HIVEP3 HLA-A HLA-B HLA-C HLA-DPA1 HLA-DPB1 HLA-DQA1 HLA-DRA HLA-DRB1 HLA-F HNRNPA0 HNRNPL HNRNPLL HOOK2 HSH2D HSP90AA1 HSP90AB1 HSPA5 HSPA8 ICAM1 ICAM2 ICAM3 IDH2 IDS IER5L IFNG IFNGR1 IGF1R IGF2R IGFLR1 IKZF1 IKZF2 IKZF3 IL12RB2 IL18R1 IL18RAP IL2RG IL32 IL7R IMMP2L INKA2 INPP4B INPP5D INSIG1 INSYN2B INVS IPCEF1 IQSEC1 IREB2 IRF1 IRF2 IRF9 ISG20 ITCH ITGA1 ITGA4 ITGAE ITGAM ITGB1 ITGB2 ITGB7 ITM2A ITM2B ITPKB ITPRIP JAML JARID2 JPT1 JUNB JUND KANSL1L KDM5D KDM6A KIAA0825 KIAA1328 KIF13B KIF1B KIF20B KIF21A KIF3A KIF5B KLF13 KLF2 KLF3 KLF6 KLF9 KLHDC4 KLRB1 KLRC1 KLRC2 KLRC3 KLRD1 KLRF1 KLRG1 KLRK1 KMT2A KMT2E KPNA2 KRAS KRTCAP2 L3MBTL4 LAG3 LAMTOR5 LAPTM5 LATS2 LCK LCP1 LDHA LDHB LDLR LDLRAD4 LGALS1 LGALS3 LIME1 LITAF LMBR1 LMNA LPAR6 LPCAT1 LPGAT1 LPIN2 LSP1 LYAR LYN MACF1 MAF MAFF MAP3K2 MAP3K8 MAPK1 MAPK14 MAPK1IP1L MAST4 MATK MAZ MBD2 MBNL1 MCTP2 MDH1 MDM4 METRNL MGAT4A MGAT5 MGST3 MICAL2 MICOS10 MICOS13 MIDN MIF MORF4L1 MPC1 MPZL3 MRPL41 MRPL51 MRPS6 MSH3 MT-ATP6 MT-ATP8 MT-CO2 MT-CO3 MT-CYB MT-ND1 MT-ND2 MT-ND3 MT-ND4 MT-ND4L MT-ND5 MT-ND6 MTHFD2 MTMR12 MXD1 MXI1 MYADM MYBL1 MYH9 MYL12A MYL12B MYL6 MYLIP MYO1F N4BP1 NAA50 NAB1 NAMPT NAP1L1 NAP1L4 NASP NBDY NCALD NCAM1 NCOR1 NCOR2 NCR1 NDUFA11 NDUFA13 NDUFB10 NDUFB11 NDUFC2 NDUFS5 NDUFS6 NDUFS7 NEDD8 NEDD9 NELL2 NFATC3 NFKBIA NFKBID NFKBIZ NIBAN1 NKG7 NME7 NMRK1 NOL4L NOP10 NOP53 NPC1 NPM1 NR3C1 NR3C2 NR4A2 NR4A3 NUCKS1 NUMA1 NUMB OASL OAZ1 OCIAD1 ODF2L OFD1 OGFRL1 OPRM1 OSBPL3 OSBPL5 OSTF1 OXNAD1 P2RY10 P2RY8 PABPC1 PACSIN2 PAG1 PARG PARP15 PARP8 PATL2 PCM1 PCNX1 PDCL3 PDE3B PDE4A PDE4B PDE4D PDE7A PDGFD PDIA3 PDIA6 PDXDC1 PEAK1 PELI2 PER1 PEX14 PFDN5 PFN1 PGAM1 PHACTR2 PHF20 PHIP PHLDA1 PHLPP1 PIAS2 PIK3AP1 PIK3C2A PIK3IP1 PIK3R1 PIK3R5 PILRB PIP4K2A PITPNB PKM PLA2G6 PLAAT3 PLAAT4 PLAC8 PLCB1 PLCG2 PLCL1 PLCL2 PLEK PLEKHA1 PLEKHA5 PLEKHG1 PLIN2 PLP2 PMAIP1 PNRC1 POLR2A POLR2J3 POMP PPA1 PPDPF PPIA PPIB PPIL4 PPM1B PPP1CA PPP1R16B PPP2R3A PPP2R5C PPP3CC PPP3R1 PPP6R2 PRDM1 PRDX1 PRDX5 PRELID1 PREX1 PRF1 PRKACB PRKCB PRKCE PRKCH PRKX PRORP PRSS23 PRXL2C PSMA1 PSMA2 PSMA5 PSMA7 PSMB3 PSMB8 PSMB9 PSMD14 PSMD8 PSME1 PSME2 PTGDR PTGER2 PTGES3 PTMA PTMS PTPN12 PTPN22 PTPN7 PTPRC PTTG1 PXN PYHIN1 PZP QTMAN RAB11A RAB11FIP1 RAB27A RAB5A RAB7A RAB9A RABAC1 RABGAP1L RABGEF1 RAC1 RAD23A RALGAPA1 RALGAPA2 RAN RAP1GAP2 RAP1GDS1 RAPGEF1 RASA1 RASA3 RASGRF2 RASGRP2 RASSF3 RBM14 RBM25 RBM3 RBM33 RBM38 RBM39 RBM8A RBMX RBPJ RBX1 RC3H1 RCAN3 RCOR1 RCSD1 REEP3 REEP5 RELB RERE RESF1 RGCC RGS1 RGS10 RGS2 RHBDF2 RHOA RHOQ RILPL2 RIPK2 RIPOR2 RMC1 RNASEK RNASET2 RNF145 RNF149 RNF168 RPE RPL12 RPL13A RPL23A RPL27A RPL28 RPL31 RPL35 RPL36 RPL36A RPL37 RPL37A RPL38 RPL6 RPL7 RPLP1 RPS10 RPS11 RPS17 RPS19 RPS21 RPS23 RPS26 RPS27 RPS29 RPS4X RPS4Y1 RPS5 RPS6KA3 RPS6KA5 RPS9 RPTOR RRAS2 RREB1 RSRP1 RTN3 RUFY2 RUNX1 RUNX2 RWDD1 RYK RYR2 S100A10 S100A11 S100A4 S100A6 S1PR5 SAE1 SAMD3 SAMHD1 SAMSN1 SAP18 SARAF SATB1 SBF2 SCLT1 SDCBP SDF2L1 SEL1L3 SELL SELPLG SEPTIN1 SEPTIN11 SEPTIN6 SEPTIN7 SERF2 SESN1 SF3B2 SFPQ SFXN1 SGCD SH2B3 SH2D1B SH3BGRL SH3BGRL3 SH3BP5 SIK3 SIPA1 SIPA1L1 SIRT2 SKAP2 SKIC3 SKIL SLA SLAMF1 SLAMF6 SLC15A4 SLC16A3 SLC25A3 SLC25A42 SLC25A5 SLC27A4 SLC2A3 SLC2A4RG SLC39A11 SLC44A2 SLC4A4 SLC60A2 SLCO3A1 SLF1 SLFN13 SMAP2 SMC4 SMYD3 SND1 SNRK SNRPB SNRPF SNRPG SNX29 SNX9 SOD1 SOD2 SORL1 SP100 SPAG1 SPATS2L SPCS1 SPCS2 SPDYE2 SPG11 SPOCK2 SPON2 SPTAN1 SPTBN1 SQLE SQSTM1 SREBF2 SRP14 SRPK2 SRRM1 SRRM2 SRSF2 SRSF5 SRSF7 SSBP2 SSBP3 SSBP4 SSH2 SSR4 ST6GAL1 ST8SIA4 STAMBPL1 STARD7 STAT3 STAT5A STAT5B STAT6 STIM1 STK10 STK17A STK17B STK38 STK39 STMN1 STOM STUB1 STX12 STX16 SUB1 SUGP2 SUMO2 SUPT3H SUPT5H SUPV3L1 SURF4 SYNE1 SYTL2 SYTL3 TAB2 TAFA1 TAGLN2 TALDO1 TANC2 TANK TARS3 TAX1BP1 TBC1D1 TBC1D10C TBC1D14 TBC1D31 TBCB TBL1XR1 TCF7 TENM1 TENT4B TENT5C TERF2IP TES TEX14 TFDP2 TFRC TG TGFB1 TGFBR1 TGFBR3 THEMIS THEMIS2 TLE1 TLK1 TMBIM6 TMEM156 TMEM160 TMEM181 TMEM50A TMEM64 TMEM71 TMSB10 TMSB4X TNFAIP8 TNFRSF9 TNFSF10 TNFSF8 TNIP3 TOMM7 TOX TPI1 TPM3 TPM4 TPT1 TRA2B TRAPPC1 TRAPPC9 TRAT1 TRIM14 TRIM22 TRIM44 TRIM5 TRIR TRMT112 TRPS1 TSC22D2 TSEN54 TSHZ2 TSPO TSPYL2 TTC33 TTC38 TTC39C TUBA1A TUBA1B TUBA1C TUBA4A TUBB TUG1 TUT7 TXK TXN TXNDC11 TXNIP TYROBP UBASH3B UBB UBC UBE2A UBE2F UBE2S UBL3 UBL5 UBXN4 UQCR10 UQCR11 USP1 USP15 USP28 USP34 USP36 USP53 USP9X USP9Y UST UTRN UTY VAMP2 VAMP8 VAV1 VAV3 VCAM1 VCL VDAC1 VEZT VIM VPS28 VPS53 WAC WDR37 WDR83OS WNK1 WWOX XBP1 XCL2 XPO6 XRCC6 XYLT1 YBX1 YES1 YPEL1 YTHDC1 YWHAB YWHAH YWHAZ ZBED4 ZBTB10 ZBTB16 ZCCHC2 ZCRB1 ZEB1 ZEB2 ZFAND3 ZFP36 ZFP36L1 ZFP36L2 ZFX ZFY ZFYVE28 ZHX2 ZKSCAN1 ZMYND8 ZNF254 ZNF266 ZNF331 ZNF407 ZNF44 ZNF490 ZNF609 ZNF652 ZNF683 ZNF706 ZNF718 ZNF721 ZNF789 ZNF83 ZNF91 ZNRF1 ZRSR2
Column: jciinsight-10-176596-s246.xlsx-Figure_6A-geneID

Genes (1000): ABCA1 ABCG1 ABHD2 ABL2 ACACB ACER3 ACKR3 ACO1 ACOT7 ACP5 ACSL4 ACTB ACTG1 ACTN4 ACTR2 ACTR3 ADA2 ADAMTS6 ADGRE2 ADGRE5 ADIPOR2 ADK AFTPH AGO2 AGO3 AGPAT4 AGRP AHNAK AHR AIF1 AIP AKR1B1 AKR1C2 AKR1C3 AKT3 ALDH2 ALG9 ALKBH7 AMIGO2 ANAPC16 ANK2 ANKH ANKRD12 ANKRD28 ANKUB1 ANP32B ANPEP ANXA1 ANXA2 ANXA5 AOAH AOC3 AP1S2 APBB2 APOC1 APOC2 APOE AQP9 ARAP2 AREG ARFGAP3 ARGLU1 ARHGAP15 ARHGAP18 ARHGAP24 ARHGAP26 ARHGAP6 ARHGDIA ARHGDIB ARHGEF3 ARID4B ARID5B ARL4A ARL8B ARPC1A ARPC2 ARRDC3 ARRDC4 ASAH1 ASAP1 ASXL1 ASXL2 ATF3 ATG7 ATP10A ATP13A3 ATP1A1 ATP1B3 ATP2A2 ATP2B1 ATP2C1 ATP5ME ATP5MK ATP6AP2 ATP6V1A ATP6V1B2 ATXN1 AZI2 B3GNT5 B4GALT1 B4GALT5 BASP1 BAZ1A BCAP31 BCL2 BHLHE40 BHLHE41 BID BLVRB BMP2K BRAF BRD2 BRI3 BSG BTBD9 BTG2 BZW1 C1QA C1QB C3AR1 C5AR1 C6orf62 CABLES1 CADPS2 CAMK1D CAMK2D CAMP CANX CAP1 CAPZA1 CAPZA2 CAPZB CARMIL1 CBL CBLB CCL23 CCL3 CCL4 CCL4L2 CCNY CCPG1 CD14 CD163 CD164 CD274 CD276 CD40 CD44 CD52 CD58 CD5L CD68 CD69 CD74 CD81 CD83 CD84 CD86 CD9 CDC42SE1 CDC42SE2 CDK14 CEACAM21 CEACAM8 CEBPB CELF1 CEMIP2 CFD CFL1 CGAS CH25H CHD1 CHD4 CHRM3 CHST11 CLEC4E CLEC7A CLTC CMTM6 CNOT6L COLEC12 COMT COTL1 COX14 COX7C COXFA4L3 CPEB4 CPED1 CRADD CREBRF CREG1 CREM CRIP1 CRY1 CSF1 CSF1R CSF2RA CSF3R CSGALNACT2 CSRNP1 CSTA CSTB CTNNA1 CTSL CTSZ CUTA CUX1 CXCL16 CXCL2 CXCL3 CXCL5 CXCL8 CXCR4 CYB5A CYBB CYP27A1 CYRIA CYRIB DAPK1 DBNDD2 DCSTAMP DDAH2 DDHD1 DDIT4 DDRGK1 DDX24 DDX3X DDX3Y DECR1 DEFB1 DENND4A DGLUCY DHRS9 DIAPH1 DIXDC1 DLC1 DMXL2 DNAJC5 DNAJC5B DNASE2 DOCK10 DOCK4 DOCK5 DOCK8 DPP7 DSE DST DTNA DUSP1 DUSP2 DUSP6 EAPP ECH1 EDF1 EEF1A1 EEF1D EEIG2 EGR2 EHD1 EIF1AX EIF1AY EIF2AK2 EIF2S2 EIF3E EIF3G EIF4A2 EIF4E EIF4G2 EIF4G3 ELF1 ELMO1 ELOB ELOVL5 EMP1 ENG EPAS1 EPB41L2 EPB41L3 EPSTI1 ERCC8 EREG ERI1 ERRFI1 ESYT2 EVI2A EVI2B EVL EZR FABP3 FABP5 FAH FAM107B FAM13A FAM3B FAM89A FAU FBN1 FBP1 FBXO11 FBXO34 FBXW7 FCER1G FCGR1A FCGR3A FCGRT FDFT1 FDX1 FERMT3 FGD4 FGL2 FGR FHL1 FILIP1L FKBP1A FKBP5 FLNA FLT1 FN1 FNDC3B FOLR3 FOSB FPR1 FPR2 FTH1 FTL FUOM FYB1 GAA GAB2 GADD45B GADD45GIP1 GALNT1 GALNT12 GALNT2 GAPDH GAS7 GBF1 GBP1 GBP2 GBP5 GCH1 GCHFR GCNT2 GDI2 GK GK5 GLIPR2 GLRX GLUD1 GNA13 GNAI2 GNB1 GNG10 GPCPD1 GPD2 GPI GPNMB GPX3 GPX4 GRAMD1B GRK3 GSK3B GSN GSTP1 H1-2 H1-4 H2AC6 H2AJ H4C3 HAGH HAVCR2 HBEGF HCAR2 HCAR3 HCK HCST HEATR5B HERC5 HIF1A HIP1 HIPK2 HIPK3 HIVEP1 HIVEP2 HK3 HLA-C HLA-DMA HLA-DOA HLA-DPA1 HLA-DPB1 HLA-DQA1 HLA-DQA2 HLA-DQB1 HLA-DQB2 HLA-DRA HLA-DRB1 HLA-DRB5 HMGN1 HMGN2 HMOX1 HNRNPA1 HNRNPU HOMER1 HP HPGD HPGDS HSD17B4 HSDL2 HSP90B1 HSPA1B HSPA8 HSPE1 ICAM1 IDH1 IDS IER3 IFI16 IFI27 IFI30 IFI44 IFI44L IFI6 IFIT1 IFIT2 IFIT3 IFITM3 IGBP1 IGFBP2 IKZF1 IKZF2 IL10RA IL1RAP IL1RN IL3RA IL4R IL7R INHBA INSIG1 INSR INTS6 IQGAP2 IRAK3 IRF1 IRF7 IRS2 ISG15 ITGA5 ITGAE ITGAM ITGAV ITGAX ITGB2 IVNS1ABP JARID2 JDP2 JPT1 JUN JUNB JUND KCNAB2 KCNE1 KCNMA1 KDM2A KDM5A KDM6A KDM6B KHDRBS1 KIAA0232 KLF2 KLF4 KLF6 KLF9 KLHL24 KMT2E KPNB1 KRTCAP2 KYNU LAMB1 LAMP2 LAMTOR1 LAP3 LARP7 LASP1 LCOR LCP1 LDHB LDLR LDLRAD3 LDLRAD4 LGALS1 LGALS3 LGMN LHFPL2 LILRB1 LIMK2 LIMS1 LIPA LITAF LMNA LONRF3 LPCAT2 LPL LPP LRMDA LRPAP1 LRRC8C LRRFIP1 LST1 LTA4H LYAR LYN LYSET LYZ MACC1 MACROH2A1 MAFB MAML2 MAN1A1 MAP1LC3B MAP2K3 MAP3K8 MAP4 MAP4K3 MARCO MAST2 MB21D2 MBNL1 MCL1 MCTP1 MEGF9 METRNL METTL9 MFHAS1 MFSD12 MGAT1 MGST1 MIDN MIF MIS18BP1 MITF MLEC MME MMP19 MMP2 MNDA MOB3B MOGAT1 MPEG1 MPHOSPH8 MR1 MRC1 MRPL34 MRPL36 MRTFA MS4A6A MSN MT-ATP6 MT-ATP8 MT-CO2 MT-CYB MT-ND1 MT-ND2 MT-ND3 MT-ND4 MT-ND4L MT-ND5 MT2A MTHFD2 MTPN MX1 MX2 MXD1 MYADM MYH9 MYOF MZT2B NAA50 NABP1 NACA NAMPT NCOA1 NCOA3 NCOA7 NDUFA1 NDUFB1 NDUFB4 NDUFS5 NEDD9 NFAT5 NFE2L2 NFIL3 NFKB1 NFKBID NIBAN1 NLK NLRC5 NLRP1 NME2 NOCT NOL7 NOP10 NOP53 NPM1 NPTN NR1D2 NR3C1 NR4A1 NR4A2 NR4A3 NRP1 NSA2 NUFIP2 NUMB NUPR1 OAS1 OAS2 OASL OAZ1 OGFRL1 OGT OLR1 ORAI3 OSBPL1A OSBPL3 OSM OTUD1 OVCH1 OXSR1 P2RY12 P4HA1 P4HB PABPC1 PAG1 PAPSS1 PAPSS2 PAQR5 PARP4 PARP8 PCED1B PDCD4 PDCL PDE3B PDE4B PDGFC PDGFD PDIA3 PDK4 PDLIM5 PEBP1 PELI1 PER1 PET100 PFDN5 PFDN6 PFN1 PHLDA1 PHLDA3 PHTF2 PICALM PIK3CB PIK3R5 PIM3 PITPNA PITPNC1 PKM PLAC8 PLAUR PLBD1 PLD3 PLEK PLIN2 PLK3 PLP2 PLPP3 PLTP PLXDC2 PNISR PNP PNPLA8 PNRC1 POLR1D POR PPA1 PPARD PPP1CA PPP1R15A PPP1R15B PPP1R18 PPP3CA PPT1 PPTC7 PRDX6 PRKAG2 PRKCE PRSS21 PSAP PSMA7 PSME2 PSME4 PSTPIP2 PTMA PTMS PTPN1 PTPN12 PTPN2 PTPRC PTPRE PTPRJ QKI QSOX1 RAB10 RAB13 RAB31 RAB7A RAB7B RAB9A RABAC1 RABGEF1 RAC2 RALBP1 RAPGEF1 RAPH1 RASA2 RASAL2 RASGEF1B RASSF5 RBCK1 RBFOX2 RBM3 RBM47 RBMS1 RBP4 RBPJ RCAN1 RELB RETN RFX2 RGCC RGS2 RHOA RILPL2 RNASET2 RND3 RNF19A RNF19B RNF213 RNGTT RPL10 RPL11 RPL13 RPL13A RPL14 RPL17 RPL18 RPL18A RPL19 RPL21 RPL22 RPL23 RPL23A RPL26 RPL27A RPL29 RPL30 RPL31 RPL32 RPL34 RPL35 RPL35A RPL36 RPL36A RPL36AL RPL37 RPL37A RPL38 RPL41 RPL5 RPL7 RPL7A RPL8 RPS10 RPS11 RPS12 RPS15 RPS15A RPS16 RPS17 RPS18 RPS19 RPS2 RPS20 RPS21 RPS25 RPS26 RPS27 RPS27L RPS28 RPS29 RPS4X RPS4Y1 RPS6KA3 RPS7 RTN1 RTN4 RUNX1 S100A6 S100A8 S100A9 SAMD4A SAMD9L SAMHD1 SAMSN1 SAP30 SARNP SAT1 SCAND1 SCD SCPEP1 SDCBP SEL1L3 SELENOH SELENOM SELENON SEMA4A SEPTIN6 SEPTIN9 SERINC5 SERP1 SERTAD2 SF3B5 SFPQ SFT2D2 SGK1 SGMS1 SGMS2 SIGLEC1 SIK3 SIPA1L1 SIRPB1 SKAP1 SLC11A1 SLC15A3 SLC16A10 SLC16A3 SLC16A6 SLC1A3 SLC22A15 SLC25A3 SLC2A3 SLC35E3 SLC35F1 SLC3A2 SLC41A2 SLC43A2 SLC44A2 SLC49A4 SLC4A7 SLC75A1 SLC8A1 SLC9A7 SLCO2B1 SLCO3A1 SLIRP SLU7 SMAP2 SMC6 SMDT1 SMIM26 SMURF2 SNTB1 SNX8 SNX9 SOCS3 SOD2 SORL1 SP110 SPAG9 SPARC SPG21 SPI1 SPNS1 SPOCD1 SPRED1 SPRED2 SPRY1 SQOR SQSTM1 SRGN SRRM2 SRSF2 SRSF5 SRSF7 SSH2 STAC STARD13 STAT1 STAT3 STK4 STRN3 STX11 STXBP2 SUMO3 SUSD6 SYF2 SYTL3 TAF1D TAGAP TAGLN2 TANC2 TBC1D1 TBCA TBXAS1 TCOF1 TENT5A TET2 TEX2 TFRC TGFB1 TGFBI TGM2 TGOLN2 THBD THBS1 TIAM1 TLE4 TLNRD1 TMEM140 TMEM14C TMSB4X TMX4 TNF TNFAIP2 TNFAIP6 TNFRSF1B TNIP3 TNS3 TOMM7 TPM3 TPM4 TPRG1 TRAF3 TREM2 TRIB1 TRIM22 TRIM25 TRPS1 TRPV2 TSC22D2 TSLIG1 TTC3 TUBA1A TUBA1B TUBA1C TUBB TUBB4B TUBB6 TXNIP TYMP UBE2L6 UBE2W UBR1 UBXN1 UCP2 UQCC5 UQCR10 USP32 USP9Y UST UTY VAMP5 VCL VMO1 VPS53 VSIG4 VWA8 WARS1 WASF2 WDR1 WDR49 WNK1 XAF1 YBX1 YWHAB YWHAH YWHAQ YWHAZ ZBED11 ZC3HAV1 ZCCHC2 ZEB2 ZFAND3 ZFP36 ZFP36L1 ZFY ZMYM2 ZNF267 ZNF589 ZNF804A ZSWIM6 ZYX
Column: jciinsight-10-176596-s246.xlsx-Figure_6E-geneID

Genes (1500): A2M AAK1 ABCB1 ABCB10 ABHD17A ABR ACACA ACAP1 ACBD6 ACSL3 ACSS1 ACTA2 ACTB ACTG1 ACTR10 ADAM10 ADAM19 ADAMTS17 ADCY3 ADCY9 ADD1 ADD3 ADGRE5 ADK AEBP2 AFAP1L2 AGAP1 AGFG1 AGO3 AGO4 AGTPBP1 AHCYL2 AHI1 AHNAK AHR AHSA1 AIP AKAP13 AKAP7 AKAP9 AKIRIN2 AKNA AKT3 ALOX5AP AMBRA1 ANK3 ANKIB1 ANKRD11 ANKRD12 ANKRD27 ANKRD28 ANKRD36 ANKUB1 ANXA1 ANXA2 ANXA5 AOAH AP2A2 AP2B1 AP3B1 AP3M1 APC APMAP APOBEC3C APOBEC3G APPL2 AQR ARB2A AREG ARFGEF1 ARHGAP12 ARHGAP18 ARHGAP25 ARHGAP35 ARHGDIB ARHGEF18 ARID1A ARID1B ARID4B ARID5B ARIH1 ARL17A ARL4C ARL5B ARMC10 ARMH4 ARRB1 ARRDC3 ARSG ASB3 ASXL2 ATAD2B ATF3 ATF7IP ATF7IP2 ATG14 ATG16L1 ATG2B ATIC ATM ATP10A ATP1B3 ATP2A2 ATP2A3 ATP2B1 ATP5ME ATP6V0C ATP6V1F ATP6V1H ATP8A1 ATP8B1 ATP8B4 ATP9B ATRN ATXN1 ATXN2 AUTS2 AVEN AVL9 AXIN1 B2M B4GALT1 BACC1 BACH1 BAG3 BANP BATF BAZ2B BBS9 BBX BCAS3 BCCIP BCL11B BCL2 BCL2L11 BCL2L13 BCL6 BCLAF1 BCR BEX2 BICDL1 BICRAL BID BIN2 BIRC3 BIRC6 BLOC1S1 BNC2 BRD7 BRD9 BRWD1 BST2 BTBD7 BTD BTG1 BTG3 BUB3 BUD23 C19orf12 C19orf25 C1GALT1 C1orf21 C1orf56 C6orf62 C9orf72 CAB39 CACYBP CALM2 CALR CAMK1D CAMK2G CAMK4 CAPN15 CAPZB CARD11 CARD8 CASP10 CASP8 CASS4 CBFA2T2 CBLB CCDC117 CCDC141 CCDC146 CCDC59 CCDC6 CCDC69 CCDC88C CCDC91 CCL3 CCL3L1 CCL4 CCL5 CCM2 CCND2 CCND3 CCNH CCT2 CCT4 CCT5 CCT6A CD109 CD2 CD226 CD247 CD27 CD300A CD3D CD3G CD4 CD44 CD47 CD5 CD52 CD53 CD55 CD58 CD6 CD63 CD69 CD7 CD74 CD81 CD82 CD84 CD8A CDC37L1 CDC42SE1 CDK11A CDK14 CDK6 CDKN1A CDKN2D CDS2 CDV3 CEACAM21 CEBPB CEBPD CELF1 CENPC CEP104 CEP295 CEP43 CEP78 CEP85L CFAP20 CFL1 CHCHD10 CHD6 CHD9 CHKA CHM CHMP5 CHN1 CHORDC1 CHST11 CHUK CIB1 CIRSR CITED2 CLASP1 CLASP2 CLDND1 CLEC2B CLEC2D CLIC1 CLIC3 CLINT1 CLNK CMC1 CMIP CNN2 CNNM2 CNOT1 CNOT6L COA1 COG2 COG3 COLQ COMMD1 COMMD10 CORO1A COTL1 COX8A CPNE1 CPNE7 CPQ CPT1A CRACR2A CREB1 CREB3L2 CREM CRIP1 CRIPT CRTAM CRYBG1 CSF1 CSGALNACT1 CSNK1A1 CSNK2A1 CSRNP1 CTBP2 CTDP1 CTLA4 CTNNB1 CTSC CTSD CUL1 CUL4A CUX1 CWF19L1 CWF19L2 CX3CR1 CXCL13 CXCR4 CXCR6 CYCS CYFIP2 CYP51A1 CYREN CYRIB CYTH1 CYTIP DAPK3 DCTN6 DDIT4 DDX18 DDX19B DECR1 DEDD2 DENND11 DENND4C DENND6A DGKA DGKD DGKH DGLUCY DHRS3 DHRSX DHX40 DIDO1 DIP2A DISC1 DMXL1 DNAAF9 DNAJA1 DNAJA3 DNAJA4 DNAJB1 DNAJB4 DNAJB6 DNAJC10 DNM1L DNM2 DNMT1 DNPH1 DOCK10 DOCK2 DOCK5 DPP7 DPYD DTNBP1 DUSP1 DUSP10 DUSP16 DUSP2 DUSP4 DUSP5 DYM DYNLL1 DYRK2 EDEM1 EEF1A1 EEF1G EEIG2 EFHD2 EID1 EIF2AK3 EIF2B3 EIF3F EIF3G EIF4A1 EIF5 ELF1 ELF2 ELL2 ELOB ELOVL5 EML4 EMSY ENOSF1 ENTPD1 EOMES EP300 EPB41 EPRS1 EPSTI1 ERBIN ERGIC1 ERI1 ERICH1 ERMP1 ESCO1 ESR2 ESYT2 ETF1 ETV1 EVA1C EVL EXOC6B EZH2 EZR FABP5 FAF1 FAF2 FAM120B FAM133B FAM13A FAM169A FAM177A1 FAM184A FAM199X FAM222B FAM228B FAM3C FAM8A1 FAR1 FAS FBXL20 FBXO11 FBXO34 FBXO42 FBXO9 FCER1G FCGR3A FCMR FCRL3 FCRL6 FER FGD3 FGFBP2 FHIP2A FKBP1A FKBP5 FNDC3B FOS FOSB FOSL2 FOXJ3 FOXK1 FOXN2 FOXO1 FOXO3 FTH1 FUT8 FXR1 FXYD5 G3BP1 G3BP2 GAB3 GABARAPL1 GADD45B GADD45G GALC GALM GALNT11 GALNT3 GAPDH GARRE1 GAS7 GATA3 GATAD2A GATAD2B GBP1 GBP4 GBP5 GCLM GEM GIGYF2 GIMAP7 GINM1 GK5 GLA GLCCI1 GLG1 GLS GLUD1 GLUL GLYR1 GMCL1 GNA15 GNAQ GNAS GNB1 GNB5 GNLY GOLGA3 GOLGB1 GOLIM4 GP6 GPANK1 GPATCH8 GPBP1 GPR137B GPR171 GPR174 GPR65 GPRIN3 GPSM3 GPX4 GRAMD1B GRHPR GSAP GSE1 GSPT1 GSTO1 GTF2A1 GTF2A2 GTF2B GTF3A GZMA GZMB GZMH GZMK H1-10 H1-2 H1-3 H1-4 H1-5 H2AC11 H2AC20 H2AC6 H2AJ H2AZ1 H2BC5 H3C4 H4C3 H4C5 HAVCR2 HDAC1 HEATR5B HECA HECTD4 HELZ HERC4 HERPUD1 HIGD2A HIPK1 HIPK2 HIVEP2 HIVEP3 HLA-B HLA-C HLA-DPA1 HLA-DPB1 HLA-DQA1 HLA-DQA2 HLA-DQB1 HLA-DRB1 HLA-E HLA-F HMG20A HMGB2 HMGCS1 HNRNPA1 HNRNPDL HNRNPF HNRNPLL HOPX HP1BP3 HSD17B11 HSH2D HSP90AA1 HSP90AB1 HSPA1A HSPA1B HSPA4 HSPA5 HSPA8 HSPB1 HSPD1 HSPE1 HSPH1 HTT IARS1 ICAM1 ICAM3 ICE2 ICOS ID2 IDS IER5L IFI16 IFI6 IFNG IFNGR1 IFT57 IGF1R IGFLR1 IKZF1 IKZF3 IL12RB2 IL16 IL21R IL32 IL6ST IL7R ILKAP IMMP1L IMMP2L INPP4B INPP5D INPP5F INSIG1 INSYN2B INVS IPCEF1 IPO8 IQGAP1 IQSEC1 IREB2 IRF3 IRF9 ITCH ITFG1 ITGA2 ITGA4 ITGA6 ITGAL ITGAM ITGAV ITGB1 ITGB1BP1 ITK ITM2A ITPKB ITPR2 ITPRIP JAK1 JAK3 JAKMIP2 JAML JMJD1C JMJD6 JMY JOSD1 JUN JUNB JUND KANSL1 KANSL1L KARS1 KDM1A KDM2B KDM3B KDM4C KDM7A KGD4 KIDINS220 KIF13B KIF20B KIF21A KIF2A KIF3B KIF5C KLF12 KLF13 KLF3 KLF6 KLHL24 KLRB1 KLRC1 KLRC2 KLRC3 KLRF1 KLRG1 KLRK1 KMT2A KMT2C KPNA2 KPNA3 KPNA6 KRT86 L3MBTL4 LACTB2 LAG3 LAIR2 LAMTOR5 LAPTM5 LAT2 LAYN LBR LCOR LDHA LDHB LDLR LDLRAD4 LDLRAP1 LEPROTL1 LGALS1 LGALS3 LITAF LMNA LMO4 LNPEP LPCAT1 LPGAT1 LPIN2 LPP LRIG1 LRPAP1 LRRC37A2 LRRFIP1 LSP1 LUC7L3 LYAR LYN LYST MACF1 MAGED1 MAGT1 MAN1A2 MAN2A1 MAP2K4 MAP3K14 MAP3K2 MAP3K3 MAP3K4 MAP3K8 MAP4K3 MAPK1 MAPK14 MAPRE2 MAST4 MAT2B MAX MBD5 MBNL2 MBNL3 MBP MBTD1 MCL1 MCPH1 MCTP2 MDM4 MDN1 ME2 MED13L MED23 MEGF9 MEX3C MFF MGA MGAT4A MGAT5 MGST3 MIA2 MIB2 MICAL3 MIGA1 MKRN1 MLLT6 MMP24OS MORF4L2 MPP7 MPZL3 MRE11 MRPL1 MRPL18 MRPL33 MRPS6 MRPS9 MRTFA MSH3 MSI2 MSMO1 MSN MT-ATP8 MT-CO2 MT-CYB MT-ND1 MT-ND2 MT-ND3 MT-ND4L MT2A MTAP MTHFD2 MTMR1 MTSS1 MVB12B MXD1 MYADM MYBL1 MYH11 MYH9 MYL12B MYL6 MYLIP MYO1D MYO1E MYO1F MYO5A MYO7A MYO9A N4BP1 N4BP2L1 N4BP2L2 NAA38 NAB1 NAMPT NAP1L4 NASP NBEAL2 NBN NCAM1 NCBP2AS2 NCOA2 NCOR2 NCR1 NCR3 NDFIP1 NDFIP2 NDUFB6 NDUFS5 NDUFV2 NEBL NEK1 NELL2 NENF NFATC2 NFATC3 NFIA NFKBIA NFKBID NGLY1 NHLRC3 NHS NIBAN1 NIN NKTR NLRC3 NOL4L NOP58 NPC1 NPM1 NR3C1 NR3C2 NR4A2 NSUN6 NT5C2 NUDT4 NUFIP2 NUMB NUP160 NUP210 NUS1 NUSAP1 NXF1 OASL ODC1 ODF2L ODR4 OFD1 OGFRL1 OOEP OPRM1 ORC2 ORMDL1 OSBP OSBPL5 OTULINL OXR1 P2RY10 P2RY8 PACS1 PAG1 PAM PARD6G PARP11 PARP15 PARP9 PARVG PATJ PATL2 PBDC1 PBRM1 PBX3 PBX4 PBXIP1 PCED1B PCF11 PCGF3 PCM1 PCNX1 PDCD1 PDCD2 PDE3B PDE4B PDE4D PDE7B PDE8A PDGFD PDIA3 PDK3 PDXDC1 PEAK1 PELI1 PFKFB3 PGAM1 PHF21A PHLDA1 PHTF2 PHYH PIAS1 PIBF1 PIGF PIGL PIK3C2A PIK3C3 PIK3CD PIK3R1 PIK3R5 PIKFYVE PILRB PIP4K2A PISD PITPNC1 PKIA PKM PKN1 PKN2 PLAAT4 PLAC8 PLCB1 PLCG2 PLCL2 PLEC PLEK PLEKHA1 PLGRKT PLIN2 PLK3 PLP2 PLPP1 PMS1 PNISR POC1B POLB POLR1E POLR2J3 POLR2L PPA1 PPA2 PPARG PPDPF PPFIA1 PPIL2 PPM1A PPM1B PPM1L PPP1R12A PPP1R15A PPP1R21 PPP2R2B PPP3CA PPP3CB PPP6R2 PRCP PRDM1 PRDX1 PRF1 PRKAG2 PRKCA PRKCB PRKDC PRKN PRKRIP1 PRMT2 PRP4K PRPSAP2 PRR5 PRSS23 PSIP1 PSMA1 PSMA5 PSMA6 PSMB10 PSMB3 PSMB8 PSMD12 PSMD5 PSME2 PTEN PTGDR PTGER2 PTGES3 PTMA PTMS PTP4A2 PTPN1 PTPN12 PTPN18 PTPN2 PTPN22 PTPN4 PTPN7 PTPRC PTPRE PTPRJ PTTG1 PUM2 PXN PYCARD PYHIN1 PZP QTMAN RAB11A RAB12 RAB27A RAB29 RAB3GAP1 RAB8B RAB9A RABAC1 RAD51B RAD54L2 RADX RALGAPA2 RALGDS RANBP10 RANBP9 RAP1GAP2 RAP1GDS1 RASA2 RASA3 RASGRF2 RASGRP2 RASSF1 RASSF3 RB1 RBL2 RBM23 RBM26 RBM33 RBM48 RBM8A RBPJ RC3H1 RCSD1 RELB RERE RETREG3 RGCC RGPD2 RGS1 RGS10 RGS16 RGS2 RHBDD2 RHBDF2 RHD RHOB RHOH RHOQ RICTOR RIPOR2 RLF RMC1 RNASEH2C RNF111 RNF115 RNF13 RNF149 RNF19A RNF2 RNF216 ROMO1 RPA3 RPL21 RPL27A RPL30 RPL31 RPL32 RPL34 RPL35 RPL35A RPL36 RPL36A RPL36AL RPL37 RPL37A RPL38 RPL39 RPL6 RPLP2 RPS19BP1 RPS21 RPS26 RPS27 RPS27L RPS28 RPS29 RPS6KC1 RPS9 RPTOR RRAS2 RREB1 RSBN1 RSRC2 RSRP1 RTCA RUFY2 RUNX2 RUNX3 RYK RYR2 S100A11 S100A4 S100A6 S100PBP S1PR5 SAMD3 SAMHD1 SAMSN1 SARAF SAT1 SATB1 SBF2 SCAND1 SCMH1 SCML4 SEC61G SECISBP2 SEL1L3 SELENOI SELENOS SELL SENP5 SERP1 SERTAD1 SESN1 SETD3 SFPQ SGK3 SGPP2 SH2B3 SH2D1A SH2D1B SH3BGRL3 SH3BP5 SIDT1 SIK3 SIMC1 SIPA1 SIPA1L1 SIPA1L3 SIRPG SKAP1 SKIC3 SLA SLAMF1 SLAMF7 SLBP SLC10A7 SLC15A4 SLC16A1 SLC16A3 SLC16A7 SLC19A2 SLC23A2 SLC25A26 SLC25A36 SLC25A42 SLC27A2 SLC2A13 SLC36A4 SLC38A2 SLC38A9 SLC4A7 SLC5A3 SLC7A5 SLCO3A1 SLFN12L SLFN13 SLFN5 SMAD2 SMAD3 SMAD4 SMAP2 SMARCC1 SMC4 SMCHD1 SMG1 SMG6 SMG7 SMIM26 SMURF1 SMURF2 SMYD3 SNAP47 SND1 SNRK SNRPB SNTB2 SNX9 SOD1 SOD2 SORL1 SP140 SP4 SPAG1 SPATS2L SPCS3 SPDYE2 SPON2 SPPL3 SPRY1 SPTAN1 SPTBN1 SPTLC2 SQLE SQSTM1 SREBF2 SREK1IP1 SRGAP3 SRGN SRP19 SRPK2 SRRM2 SRSF3 SRSF5 SRSF7 SSBP1 SSBP2 SSBP3 SSH2 SSU72 ST3GAL1 ST6GAL1 ST6GALNAC3 ST6GALNAC6 STAG1 STAG2 STARD13 STARD3NL STARD7 STAT1 STAT3 STAT5B STAT6 STAU2 STIM1 STIMATE STIP1 STK10 STK17B STK26 STK38 STK39 STK4 STOM STRBP STX16 STX8 STXBP5 SUCLA2 SUGP2 SUMF1 SUPT3H SUPV3L1 SYF2 SYNE1 SYNE2 TAB2 TAF1 TAF1D TAGAP TAGLN2 TANC2 TANK TAOK3 TBC1D14 TBC1D15 TBC1D22A TBC1D31 TBC1D4 TBC1D5 TBCA TBL1X TC2N TCF12 TCF20 TCHP TCP1 TENT2 TES TESK2 TFAM TFDP2 TFRC TGFBR1 TGFBR3 TGIF1 THEMIS THEMIS2 THOC1 TIAM1 TIGAR TIGIT TIMM9 TKT TLE1 TLE4 TLE5 TMA7 TMEM117 TMEM135 TMEM14C TMEM154 TMEM161B TMEM181 TMEM267 TMEM71 TMIGD2 TMSB4X TNF TNFAIP3 TNFAIP8 TNFRSF18 TNFRSF1B TNFRSF9 TNFSF10 TNFSF4 TNFSF9 TNIP3 TNKS TNRC6B TNRC6C TNS3 TOB1 TOB2 TOP2B TOX TP53BP1 TP53INP1 TPP2 TPRG1 TPST2 TRA2B TRABD2A TRAF3IP3 TRAF5 TRAPPC9 TRAT1 TRERF1 TRIM23 TRIM24 TRIM5 TRIR TRMT10B TRMT10C TRMT11 TRMT112 TRPS1 TSC22D3 TSHZ1 TSHZ2 TSPAN14 TSPO TSPYL2 TTC14 TTC17 TTC38 TTC39B TTC39C TTN TUBA1A TUBA1B TUBGCP3 TUFM TULP4 TUT4 TVP23C TXK TXN TXNDC16 TXNIP TXNL4A TYMP TYROBP TYW1 UBASH3B UBB UBC UBE2A UBE2D3 UBE2F UBE2G2 UBE2H UBE2S UBP1 UBR3 UGCG UNC45A UPF2 USP15 USP16 USP24 USP25 USP33 USP36 USP42 USP53 UST UTRN UTS2 UVRAG VAV3 VCAM1 VCL VCP VIM VIRMA VPS13A VPS13B VPS13C VPS13D VPS26A VPS37B VWA8 WASHC2C WDPCP WDR20 WDR33 WDR37 WDR47 WDR70 WIPI1 WNK1 WWOX WWP1 XAF1 XBP1 XCL1 XCL2 XPA YAF2 YBX1 YBX3 YES1 YIPF4 YPEL1 YPEL3 YPEL5 YWHAB YWHAG YWHAQ YWHAZ ZAP70 ZBTB10 ZBTB16 ZBTB44 ZC3H12D ZC3HAV1 ZCCHC17 ZCRB1 ZEB1 ZEB2 ZER1 ZFAND2A ZFAND3 ZFP36 ZFP36L2 ZFP90 ZHX2 ZKSCAN1 ZNF141 ZNF148 ZNF277 ZNF280D ZNF302 ZNF331 ZNF407 ZNF431 ZNF490 ZNF544 ZNF586 ZNF609 ZNF652 ZNF683 ZNF718 ZNF721 ZNF800 ZNF814 ZNF827 ZNF83 ZNF831 ZNF91 ZNRF1 ZRANB2
Column: jciinsight-10-176596-s246.xlsx-S2B-geneID

Paper: PMC12128974 (part 2 of 5)
